Paper: PMC8979820
Gene lists read by software from the paper's tables and supplementary files (Rummagene). Names were converted to human gene symbols, whatever the organism studied; row order is not kept.

Column: 41375_2021_1481_MOESM7_ESM.xlsx-Table_S3-Table_S6_Related_to_Figure_5_List_of_SETD5_interacting_proteins
Caption: has a SET domain, its enzyme activity was and may still be in question [**6**]  Supplemental Table 6
Genes (335): ABCD3, ACTB, ACTC1, ACTL6A, AFG3L2, AHCTF1, AIFM1, AKAP8, ALDH18A1, AMOT, AMY2A, ANKRD11, ANKRD28, AP2A2, AP2M1, AP3B1, ARCN1, ARHGAP22, ARHGAP30, ATP2A2, ATP5F1A, ATP5F1B, BCCIP, BCLAF1, BLM, C1QBP, CAD, CAND1, CAP1, CAP2, CAPZA1, CAPZB, CCAR1, CCAR2, CDC16, CDC27, CDC45, CDC73, CDK1, CEBPZ, CEP70, CFL1, CHD1L, CHERP, CLASP2, CNBP, COPB1, CORO1B, CORO1C, CPVL, CTBP2, CTPS1, CTR9, CUL7, DARS1, DBN1, DCAF1, DCD, DDB1, DDX17, DDX20, DDX21, DDX23, DDX3X, DDX50, DHX15, DHX37, DNAJB11, DNAJC13, DNM2, DOCK4, DOCK8, DPY19L1, DSP, DST, DYNC1H1, EEF1A1, EEF1B2, EEF1D, EEF1G, EFTUD2, EHD4, EHMT2, EIF2AK3, EIF3A, EIF4A1, EIF4B, EIF4G1, EMD, ENO1, EPRS1, ERCC6L, ERLIN2, FAM110C, FANCD2, FANCI, FAT3, FBL, FBN2, FLNA, GNL3, GTF3C1, GTF3C2, GTF3C3, GTF3C4, GTF3C5, GTSE1, H2AC14, H2BC12, H2BC12L, HCFC1, HDAC1, HDAC3, HEATR1, HELLS, HLTF, HNRNPA2B1, HNRNPH1, HNRNPM, HSP90AB1, HSPA5, HSPA8, HSPA9, IFT122, IFT140, IFT172, IFT54, IGF2BP3, IGFN1, INTS1, INTS2, INTS3, INTS4, INTS7, IQGAP2, IRS4, ITPR2, ITPR3, IWS1, JAK1, KDM3B, KIF11, KIF22, KMT2A, KPNA2, KPNB1, L3MBTL2, LAMA3, LBR, LCP1, LDHA, LDHB, LEO1, LIMA1, LMNA, LMNB1, LMNB2, LMO7, LRRC40, LTBP1, LTN1, MACF1, MAGT1, MARK2, MCM3AP, MCM4, MCM7, MDN1, MED14, MED23, MGA, MKI67, MSH2, MSH6, MSN, MTA1, MTHFD1, MTPAP, MUC16, MYEF2, MYH10, MYH9, MYO18A, MYO1B, MYO5B, MYO7A, NAP1L1, NAT10, NCAPD3, NCOR1, NCOR2, NFXL1, NKRF, NLRC3, NOC3L, NOM1, NONO, NOP14, NPM1, NUMA1, NUP107, NUP133, NUP160, NUP188, NUP93, NXF1, OBI1, OGT, PAF1, PCBP2, PCNA, PELO, PHF8, PI4KA, PIP5K1C, PKM, PKP2, POLE, POLR1C, POLR2B, POLR2E, PPM1B, PPP1CA, PPP1R10, PRDX1, PRDX6, PRKDC, PRMT5, PRORP, PRP4K, PRPF8, PYCR2, RAD21, RAD50, RANBP2, RANGAP1, RBM10, RBM14, RBM17, RBM25, RBM5, RCN2, RFC1, RIF1, RIOK1, RPA1, RPL10, RPL23, RPN2, RPS19, RPS27A, RPS9, RUVBL2, SACS, SATB2, SCYL2, SETD5, SF3A1, SF3A3, SF3B1, SF3B2, SF3B3, SF3B6, SHPRH, SKIC3, SLC25A1, SLC25A3, SMARCA4, SMARCC2, SMARCD1, SMC1A, SMC2, SMC3, SMC4, SMPD4, SNRNP200, SNRPD1, SNRPD2, SPIN1, SPTAN1, SPTBN1, SRRM2, STAB2, STK38, STK38L, STT3B, SUGP2, SUPT6H, SVIL, SYCP2, SYNE1, SYNE2, TBL1X, TBL3, TCP1, TICRR, TLN2, TLNRD1, TMEM209, TMOD2, TMOD3, TMPO, TOP3A, TRAP1, TRIM21, TUBA1B, TUBA4A, TUBB4B, TUBB6, TUBG1, TUFM, U2SURP, URB1, URB2, USP39, VIM, WAPL, WDR1, WDR19, WDR3, WDR35, WDR75, WDR77, XRCC5, ZBTB10, ZC3H13, ZC3H18, ZC3HC1, ZFHX4, ZKSCAN1, ZMYM2, ZMYM3, ZNF148, ZNF687, ZNF77

Column: 41375_2021_1481_MOESM7_ESM.xlsx-Table_S3-Unnamed_1
Caption: has a SET domain, its enzyme activity was and may still be in question [**6**]  Supplemental Table 6
Genes (216): ABCD1, ABRAXAS2, ACP1, AHNAK2, ALDH3A2, AMPD2, AP2S1, ARHGDIA, ASPH, ATP5F1D, ATP5PB, BOLA2, BTF3, C1orf35, CAND1, CAP1, CAPN2, CARD10, CASK, CAT, CAV1, CCDC88A, CCNT1, CD58, CDK1, CETN3, CHCHD3, COL23A1, COL4A2, COPS4, COPZ1, CPNE3, CPNE8, CRIP1, CSF2RB, CUL4A, CUL4B, CWC15, CWF19L2, CYBRD1, DAD1, DDOST, DDX41, DDX6, DENND1A, DHX38, DIABLO, DIAPH1, DNAJA2, DNAJC21, DOCK7, DRG1, DSG1, DTX4, DYNLL1, EGFR, EIF2S2, EIF4A3, EIF4H, EIF6, ELOC, EPB41L1, EPB41L5, ERP44, ESYT2, FABP3, FAM120A, FH, FLG2, FLYWCH2, FMNL1, FN3K, G3BP2, GART, GDA, GFPT1, GOLGA2, GPS1, GPX1, GRB2, H1-5, HACD3, HADHB, HAT1, HCFC1, HINT1, HIP1, HLTF, HMGA1, HMGB2, HNRNPL, HNRNPUL1, HPCAL1, HSPA14, HSPG2, IGHMBP2, ILF3, IMMT, IMPDH1, KHDRBS1, KHSRP, KLC1, KPNA1, KPNA3, LARP1, LEMD2, LIN7C, LRRC59, MDH2, MELTF, MICAL3, MORF4L1, MSH6, MTA2, MTHFD1L, MUC1, MYO1C, NACA, NAGK, NASP, NIFK, NOLC1, NOP2, OFD1, OGT, OPA1, PALM2AKAP2, PARK7, PDIA6, PGAM1, POLR2E, POLR2H, POU4F3, PPA1, PPFIA1, PPP1R9B, PPP3CA, PPP4R3A, PPP6R3, PRDX5, PSMA3, PSMB3, PSMD11, PTGES3, PTMA, RCC2, REPS1, RFC2, ROCK1, RP9, RPL11, RPL15, RPL21, RPL24, RPL26, RPL37A, RPN2, RPS11, RPS13, RPS23, S100A1, S100A13, S100A16, S100A6, SARNP, SEC13, SEC22B, SEC61A1, SETD5, SF3B1, SIPA1L3, SLC16A1, SLC25A13, SLC25A3, SLC39A7, SLIRP, SMC2, SMTN, SNRNP70, SNRPC, SNRPF, SNRPN, SNX1, SNX9, SOD1, SPATS2L, SRGAP2, SRM, SRP68, SRP72, SRPK2, SRPRB, SSR1, SYNPO, TACC3, TALDO1, TECR, TFEB, TM4SF1, TMOD1, TRIM28, TRIOBP, TRMT10C, TSLIG3A, TSLIG3B, TTC7A, UBTD1, UPF1, VAPA, VAPB, VCL, VDAC1, WDR1, WFIKKN1, XRCC6, YTHDF2

Column: 41375_2021_1481_MOESM7_ESM.xlsx-Table_S3-Unnamed_2
Caption: has a SET domain, its enzyme activity was and may still be in question [**6**]  Supplemental Table 6
Genes (183): AKAP8, ALDH1L2, ATAD2, ATOH8, BAZ1A, BCLAF1, BICDL2, BMAL1, BRAT1, BRCC3, CCAR1, CCDC68, CCDC7, CCNF, CDK11A, CDKN2C, CENPF, CEP170, CFL1, CSE1L, CSNK2A1, CTR9, DDB1, DDX1, DDX10, DDX3X, DENND4A, DHX38, EEF2, EML6, EPC1, FLII, FOXM1, FUS, GPS1, GTF2I, H1-2, H1-3, H1-4, H1-6, H2AC1, H2AC11, H2AC12, H2AC14, H2AC15, H2AC16, H2AC17, H2AC20, H2AC21, H2AC25, H2AC4, H2AC6, H2AC7, H2AC8, H2AX, H2AZ1, H2AZ2, H2BC1, H2BC11, H2BC12, H2BC13, H2BC15, H2BC17, H2BC18, H2BC26, H2BC3, H2BC5, H2BC9, H3C11, H3C3, H3C7, H4C1, H4C3, HCFC1, HDAC4, HNRNPA0, HNRNPA1, HNRNPA2B1, HNRNPA3, HNRNPK, HNRNPR, HNRNPU, HTATSF1, ILF3, JAK1, KHSRP, KIF20B, KPNB1, LRPPRC, MACROH2A1, MCM2, MCM4, MCM6, MCM7, MED15, METTL3, MROH6, MSANTD4, MSL1, MTREX, MYBL1, NAT10, NCAPG2, NHS, NIPBL, NOB1, NOL7, NOLC1, NOP14, NPM1, NUCLEOLIN, NUP155, OGT, PAF1, PARP1, PCBP1, PES1, PFKFB3, PHF3, PLEKHG3, POLQ, POLR3E, PRDM1, PRKRIP1, PRM1, PRPF40A, PSMC2, PSMD1, PSMD13, RAD50, RBBP6, RBM27, RBM5, RBM6, RPL10A, RRP9, RUVBL1, SALL2, SART1, SART3, SCNM1, SENP7, SETD5, SF3A1, SF3B1, SF3B2, SF3B3, SFPQ, SMC3, SND1, SNRPA, SREK1, SRP72, SRRM3, SRRT, SRSF11, SSRP1, SURF6, SYNCRIP, TAF15, TATDN2, TBL1X, TBL1XR1, TCERG1, TFAP2D, THAP4, THRAP3, TLN2, TP63, TRIM28, TRIM33, TSLIG3C, TSNAX, U2AF2, UBAP2L, UBE2O, UHRF2, USP7, VRK1, XRCC6, YLPM1, ZNF536, ZW10

Column: 41375_2021_1481_MOESM7_ESM.xlsx-Table_S3-Unnamed_4
Caption: has a SET domain, its enzyme activity was and may still be in question [**6**]  Supplemental Table 6
Genes (16): CAND1, CAP1, CDK1, DNAJA2, HCFC1, HLTF, MSH6, MYO1C, OGT, POLR2E, RPN2, SETD5, SF3B1, SLC25A3, SMC2, WDR1

Column: 41375_2021_1481_MOESM7_ESM.xlsx-Table_S3-Unnamed_5
Caption: has a SET domain, its enzyme activity was and may still be in question [**6**]  Supplemental Table 6
Genes (33): AKAP8, BCLAF1, CCAR1, CFL1, CTR9, DDB1, DDX3X, H2BC12, HCFC1, HNRNPA2B1, JAK1, KPNB1, LMNA, MCM4, MCM6, MCM7, NAT10, NCAPG2, NOP14, OGT, PAF1, RAD50, RBM5, RUVBL1, SETD5, SF3A1, SF3B1, SF3B2, SF3B3, SMC3, TBL1X, TLN2, XRCC6

Column: 41375_2021_1481_MOESM7_ESM.xlsx-Table_S3-Unnamed_6
Caption: has a SET domain, its enzyme activity was and may still be in question [**6**]  Supplemental Table 6
Genes (11): DHX38, GPS1, HCFC1, ILF3, KHSRP, NOLC1, OGT, SETD5, SF3B1, SRP72, TRIM28

Column: 41375_2021_1481_MOESM6_ESM.xlsx-Table_S2-Table_S5_Related_to_Figure_5_List_of_proteins_that_were_identified_by_MS_analysis
Caption: Although SETD**5**  Supplemental Table 5
Genes (153): AKAP8, ATAD2, ATOH8, BAZ1A, BICDL2, BMAL1, BRAT1, BRCC3, CCAR1, CCDC68, CCDC7, CCNF, CDK11A, CDKN2C, CENPF, CEP170, CFL1, CSE1L, CSNK2A1, CTR9, DDX1, DDX10, DENND4A, EML6, EPC1, FOXM1, GPS1, GTF2I, H1-2, H1-3, H1-6, H2AC1, H2AC11, H2AC12, H2AC14, H2AC15, H2AC16, H2AC17, H2AC20, H2AC21, H2AC25, H2AC4, H2AC6, H2AC7, H2AC8, H2AX, H2AZ1, H2AZ2, H2BC1, H2BC11, H2BC12, H2BC13, H2BC15, H2BC17, H2BC18, H2BC26, H2BC3, H2BC5, H3C11, H3C3, H3C7, H4C1, H4C3, HCFC1, HDAC4, HNRNPA0, HNRNPA2B1, HNRNPR, HNRNPU, HTATSF1, ILF3, KHSRP, KIF20B, KPNB1, MACROH2A1, MCM7, MED15, METTL3, MROH6, MSANTD4, MSL1, MTREX, MYBL1, NAT10, NCAPG2, NHS, NIPBL, NOB1, NOL7, NOP14, NPM1, NUP155, OGT, PAF1, PARP1, PES1, PHF3, PLEKHG3, POLQ, POLR3E, PRDM1, PRKRIP1, PRPF40A, PSMC2, RAD50, RBBP6, RBM27, RBM5, RBM6, RIMOC1, RPL10A, RRP9, SALL2, SART1, SART3, SCNM1, SENP7, SETD5, SF3A1, SF3B1, SF3B2, SF3B3, SMC3, SND1, SREK1, SRP72, SRRT, SRSF11, SSRP1, SURF6, SYNCRIP, TAF15, TATDN2, TBL1X, TBL1XR1, TCERG1, TFAP2D, THAP4, THRAP3, TLN2, TP63, TRIM33, TSLIG3C, TSNAX, U2AF2, UBE2O, UHRF2, USP7, VRK1, XRCC6, YLPM1, ZNF536, ZW10

Column: 41375_2021_1481_MOESM6_ESM.xlsx-Table_S2-Unnamed_4
Caption: Although SETD**5**  Supplemental Table 5
Genes (217): ABCD1, ABRAXAS2, ACP1, AHNAK2, ALDH3A2, AMPD2, AP2S1, ARHGDIA, ASPH, ATP5F1D, ATP5PB, BOLA2, BTF3, C11orf58, C1orf35, CAND1, CAP1, CAPN2, CARD10, CASK, CAT, CAV1, CCDC88A, CCNT1, CD58, CDK1, CETN3, CHCHD3, COL23A1, COL4A2, COPS4, COPZ1, CPNE3, CPNE8, CRIP1, CSF2RB, CUL4A, CUL4B, CWC15, CWF19L2, CYBRD1, DAD1, DDOST, DDX41, DDX6, DENND1A, DHX38, DIABLO, DIAPH1, DNAJA2, DNAJC21, DOCK7, DRG1, DSG1, DTX4, DYNLL1, EGFR, EIF2S2, EIF4A3, EIF4H, EIF6, ELOC, EPB41L1, EPB41L5, ERP44, ESYT2, FABP3, FAM120A, FH, FLG2, FLYWCH2, FMNL1, FN3K, G3BP2, GART, GDA, GFPT1, GOLGA2, GPS1, GPX1, GRB2, H1-5, HACD3, HADHB, HAT1, HCFC1, HINT1, HIP1, HLTF, HMGA1, HMGB2, HNRNPL, HNRNPUL1, HPCAL1, HSPA14, HSPG2, IGHMBP2, ILF3, IMMT, IMPDH1, KHDRBS1, KHSRP, KLC1, KPNA1, KPNA3, LARP1, LEMD2, LIN7C, LRRC59, MDH2, MELTF, MICAL3, MORF4L1, MSH6, MTA2, MTHFD1L, MUC1, MYO1C, NACA, NAGK, NASP, NIFK, NOLC1, NOP2, OFD1, OGT, OPA1, PALM2AKAP2, PARK7, PDIA6, PGAM1, POLR2E, POLR2H, POU4F3, PPA1, PPFIA1, PPP1R9B, PPP3CA, PPP4R3A, PPP6R3, PRDX5, PSMA3, PSMB3, PSMD11, PTGES3, PTMA, RCC2, REPS1, RFC2, ROCK1, RP9, RPL11, RPL15, RPL21, RPL24, RPL26, RPL37A, RPN2, RPS11, RPS13, RPS23, S100A1, S100A13, S100A16, S100A6, SARNP, SEC13, SEC22B, SEC61A1, SETD5, SF3B1, SIPA1L3, SLC16A1, SLC25A13, SLC25A3, SLC39A7, SLIRP, SMC2, SMTN, SNRNP70, SNRPC, SNRPF, SNRPN, SNX1, SNX9, SOD1, SPATS2L, SRGAP2, SRM, SRP68, SRP72, SRPK2, SRPRB, SSR1, SYNPO, TACC3, TALDO1, TECR, TFEB, TM4SF1, TMOD1, TRIM28, TRIOBP, TRMT10C, TSLIG3A, TSLIG3B, TTC7A, UBTD1, UPF1, VAPA, VAPB, VCL, VDAC1, WDR1, WFIKKN1, XRCC6, YTHDF2
